Gene lists read by software from the paper's tables and supplementary files (Rummagene). Names were converted to human gene symbols, whatever the organism studied; row order is not kept.

Genes (9): GAPDH, IL6, NLRP1, NLRP2, NLRP3, NOD2, PLCG1, SNAI1, ZEB1
Column: 41420_2024_1982_MOESM1_ESM.docx-0-Name

Paper: PMC11066066
